Source: Rummagene, which extracts columns of genes from supplementary tables. Genes are given as human symbols even where the study used another organism, and not in the table's order.

Genes (63): ITGB8 ARAP3 HSPBP1 TRIP6 SEPTIN11 LAMB2 MEOX2 ZNF45 CARMIL1 LRP10 DAG1 SLC6A11 GLG1 MEGF8 TEAD3 MLC1 SEMA6A NR2F6 BTBD2 PIPOX CC2D1A GRIK5 BMAL1 SLC4A4 ABCD2 BLM SNTA1 ADGRG1 NES RGS6 ZNF419 GJA1 CREB5 POFUT1 SMO TMEM161A SLC2A10 RBCK1 LMO2 LRP5 WSCD1 KLHDC8A SEMA6D CDH2 RASGRP1 ANXA5 JAG1 LHFPL6 NR2E1 CALM1 MEIS1 DLC1 ARAP2 DMWD CDH4 TLE2 KEAP1 HMG20B ACSL3 CD151 FGFR3 NPAS3 PLA2G5
Column: 13073_2023_1207_MOESM5_ESM.xlsx-Classical-Genes
Caption: To test the hypothesis that the **5**  Additional file 5: Table S4. GBM-subtype GSEA and leading gene-edge gene list

Genes (64): CPNE6 CLCA4 EDIL3 IMPA1 ANXA7 GUK1 CASQ1 TCEAL1 EPB41L3 CCK HPRT1 ANKRD46 GRM3 NSL1 SERPINI1 VIP NTSR2 MYBPC1 GABARAPL2 KCNJ3 GNAI1 DHRS9 SPAST PGBD5 PPA1 TTPA YPEL5 SNCG MBP S1PR1 SH3GL2 GRM1 PDE6D SELENOW ETNPPL FBXO3 AGTPBP1 PRPSAP2 ENPP2 HPCAL4 FUT9 ROGDI PLCL1 SH3GL3 PPFIA2 CYTH1 SLC31A2 TCEAL2 RERGL FEZF2 REPS2 AKR7A3 DYNC1I1 RND1 USP33 COX5B MGST3 ANXA3 SIRT5 TMEM144 TTC1 CHN1 CAMK2G GABRB2
Column: 13073_2023_1207_MOESM5_ESM.xlsx-Neural-Genes
Caption: To test the hypothesis that the **5**  Additional file 5: Table S4. GBM-subtype GSEA and leading gene-edge gene list

Genes (70): DCX TTC3 OLIG2 TTYH1 MCM10 WASF1 DLL3 PHLPP1 DBN1 LRRTM4 PAK5 SCG3 ABAT NLGN3 SPTBN2 CDK5R1 TMEM35A MARCKSL1 DGKI TSPAN3 BCL7A CRB1 JPT1 CKB MMP15 GNG4 MLLT11 ATP1A3 PODXL2 CNTN1 ZNF184 SORCS3 GRIA2 PFN2 RUFY3 ADGRB3 CHD7 GPM6A SATB1 TMCC1 CDC25A AMOTL2 ZNF510 CSPG5 PCDH11X ZC4H2 DUSP26 RAP2A NOL4 MYB STMN4 C1QL1 INAVA NCALD PAK3 ADGRL3 CXXC4 MAST1 CLGN FAM110B MMP16 RAB33A TOX3 FGF9 GSTA4 BEX1 CILK1 EPHB1 PLCB4 MPPED2
Column: 13073_2023_1207_MOESM5_ESM.xlsx-Proneural-Genes
Caption: To test the hypothesis that the **5**  Additional file 5: Table S4. GBM-subtype GSEA and leading gene-edge gene list

Genes (86): PHF11 TNFRSF11A BNC2 TLR2 MGAT1 COLGALT1 PTGER4 DRAM1 MAPK13 CASP5 TCIRG1 PLAUR ALDH3B1 FMNL1 DAB2 ARHGAP29 MAN2B1 THBS1 ALOX5 CYTH4 C5AR1 TEC SHC1 SIGLEC7 AMPD3 PLA2G15 IL1R1 PLBD1 RAB11FIP1 SLC10A3 SWAP70 RRAS CTSB SP100 ANXA1 NRP1 SYNGR2 TNFAIP8 COL8A2 IL4R CTSC ASL MFSD1 FCGR2A LTBP2 MYOF MYH9 C1orf54 LRRFIP1 ST14 FPR3 MSR1 SLC16A3 LHFPL2 FES BLVRB CAVIN1 ITGA5 MAN1A1 GRN CD4 GNA15 FHL2 CDCP1 NOD2 FOLR2 SEC24D TGFBI SIGLEC9 CCR5 TRADD EMP3 SERPINE1 SAT1 DSC2 STXBP2 CD14 THEMIS2 ENG MAN2A1 TRPM2 PYGL UCP2 SLC11A1 FURIN CTSZ
Column: 13073_2023_1207_MOESM5_ESM.xlsx-Mesenchymal-Genes
Caption: To test the hypothesis that the **5**  Additional file 5: Table S4. GBM-subtype GSEA and leading gene-edge gene list

Genes (37): VEGFA ATF3 KDM3A ETS1 S100A4 LDHA IL6 JMJD6 NFIL3 SERPINE1 BNIP3L AKAP12 PLAUR TMEM45A IGFBP3 STC1 PPP1R15A GBE1 CA12 SCARB1 MAFF PIM1 ERO1A INHA SIAH2 STC2 LOX GAA P4HA2 ISG20 RRAGD LALBA GYS1 SAP30 ANXA2 ERRFI1 PNRC1
Column: 13073_2023_1207_MOESM3_ESM.xlsx-Hypoxia-Genes
Caption: correlation was observed (Core vs. 5ALA − : 0.92, Rim vs. 5ALA − : 0.9**3**)  Additional file 3: Table S2. Hallmark GSEA and leading gene-edge gene list

Genes (34): GUSB GFPT1 B4GALT1 IGFBP3 PKM EGLN3 LDHA SLC16A3 P4HA2 SDC1 AK4 STC2 GNPDA1 FAM162A DSC2 PAM TPST1 PLOD1 GALK1 ISG20 COPB2 ERO1A LHX9 GPC4 GYS1 VCAN PLOD2 MET STC1 VEGFA RRAGD PYGL RARS1 CD44
Column: 13073_2023_1207_MOESM3_ESM.xlsx-Glycolysis-Genes
Caption: correlation was observed (Core vs. 5ALA − : 0.92, Rim vs. 5ALA − : 0.9**3**)  Additional file 3: Table S2. Hallmark GSEA and leading gene-edge gene list

Genes (54): SERPINE1 MARCO NOD2 TLR1 CCL2 IL10RA CSF3 PIK3R5 IL10 CCL20 GNA15 CXCL8 NFKBIA CYBB PTGER4 PDE4B TLR2 C5AR1 CCRL2 CCL22 OSMR KLF6 NDP SPHK1 CMKLR1 GPR132 ITGA5 IL18 MEP1A ICAM4 CCR7 IL6 NLRP3 CD14 EBI3 AXL PTAFR CD40 HBEGF NFKB1 ICAM1 IL1B MSR1 IRAK2 CXCL9 IL1A SCARF1 SLC31A2 NMUR1 LIF OLR1 RIPK2 ICOSLG IL4R
Column: 13073_2023_1207_MOESM3_ESM.xlsx-Inflammatory_response-Genes
Caption: correlation was observed (Core vs. 5ALA − : 0.92, Rim vs. 5ALA − : 0.9**3**)  Additional file 3: Table S2. Hallmark GSEA and leading gene-edge gene list

Genes (84): SOCS3 IER2 REL BIRC3 NR4A1 TNFAIP2 CSF2 CD44 ATF3 IL1A ICAM1 TLR2 NR4A3 PLAUR PTGER4 RNF19B TRIB1 OLR1 MAP2K3 PDLIM5 TNFAIP8 PTGS2 BTG3 PNRC1 CCL20 FOSL2 NINJ1 PPP1R15A CXCL3 GADD45B SPHK1 NFKB2 CCL2 RIPK2 LIF DUSP5 EGR3 CCL4 KLF2 ETS2 CCNL1 LITAF SAT1 SERPINE1 NFKB1 PANX1 B4GALT5 MAFF FOSL1 CCRL2 PHLDA2 PDE4B KDM6B KLF6 EGR2 ZFP36 IL18 DUSP1 CD83 CXCL2 DUSP4 HBEGF NFKBIA PLEK TUBB2A SMAD3 BCL3 SPSB1 ID2 NR4A2 CDKN1A KLF4 SIK1 B4GALT1 NFKBIE PER1 DNAJB4 SGK1 ICOSLG DRAM1 IL6 MAP3K8 DUSP2 IL1B
Column: 13073_2023_1207_MOESM3_ESM.xlsx-TNFA_signaling_via_NFKB-Genes
Caption: correlation was observed (Core vs. 5ALA − : 0.92, Rim vs. 5ALA − : 0.9**3**)  Additional file 3: Table S2. Hallmark GSEA and leading gene-edge gene list

Genes (22): TGM4 PLS1 MUC17 PCSK5 ITGB6 NDST3 IL31RA PIGR RYR2 ABI3BP TOR4A UCP2 ENAM XKR3 GNA14 RELN ABTB3 ALPK2 RBFOX3 PTPRQ NMUR1 IL6
Column: 13073_2023_1207_MOESM11_ESM.xlsx-Sig_Correlation-Unnamed_0
Caption: a strong positive correlation (R = 0.57) with mRNAsi (Fig. 4C and Additional file **11**)  Additional file 11: Table S10. Genes correlated with stemness in 5ALA+ cells

Paper: PMC10337060 (part 5 of 5)
